Paper: PMC4969671
Gene lists read by software from the paper's tables and supplementary files (Rummagene). Names were converted to human gene symbols, whatever the organism studied; row order is not kept.

Column: 12862_2016_722_MOESM11_ESM.doc-0-Gene
Genes (12): PRAMEF2, DNAH17, FRAS1, IGFN1, LAMA5, ADGRV1, PCLO, USH2A, FCGBP, HLA-DRB1, DNAH5, FBN3

Column: 12862_2016_722_MOESM10_ESM.doc-0-Gene_name
Genes (6): FRAS1, PKD1L1, ADGRV1, IGFN1, FLG, NEB
